Paper: PMC8519153
Source: Rummagene, which extracts columns of genes from supplementary tables. Genes are given as human symbols even where the study used another organism, and not in the table's order.

Column: BJH-195-108-s003.xlsx-Table_S1-Table_S1_Target_region
Caption: study and comprised a panel of 124 genes relevant in B‐cell malignancies 5 (Table **SI**)  Table SI. Target region. Table SII. Somatic non‐synonymous mutations discovered in the three compartments  Click here for additional data file
Genes (123): BTG1, PIM1, HVCN1, CD58, PRDM1, RIPK1, PCBP1, IRF4, BCL6, CD36, ZNF292, MEF2B, SIN3A, CREBBP, SPI1, PTPN11, BAZ2A, CDKN2A, S1PR2, PTPRD, BRCC3, RB1, IKZF3, TET2, NRAS, CCND1, IRAK1, IRF8, MUC16, STAT3, RBM38, TCF3, KMT2D, NFKBIA, CXCR4, IKBKB, ZMYM3, STAT6, IRF2BP2, BRAF, NFKBIE, BCOR, NSD2, IL4R, SETD2, CHEK2, CCND3, MED12, PIK3CA, CDKN1B, IGLL5, RRAGC, MYD88, RBMX, EGR2, CARD11, CIITA, EZH2, ATRX, SF3B1, FBXO11, H3C2, XPO1, H1-2, TRAF3, CD37, TRRAP, ID3, DTX1, CD79B, B2M, CHD2, CSF2RB, PAX5, MS4A1, BTK, POT1, CCND2, ITPKB, TRAF2, SOCS1, MGA, NOTCH1, BIRC3, MYC, CNOT3, GADD45B, FOXO1, KLF2, CD79A, TNFRSF14, BCL7A, ATM, MAP2K1, TP53, TNFAIP3, FBXW7, NXF1, CD70, CSMD3, FGFR2, CDKN2B, ASXL1, DDX3X, NOTCH2, EP300, SPEN, BCL2, GNA13, PTPN1, ARID1A, PLCG2, ZNF217, KRAS, TBL1XR1, MAP3K14, AMOTL1, P2RY8, H1-4, SAMHD1, CDKN1A, RPS15, KLHL6

Column: BJH-195-108-s003.xlsx-Table_S2-Unnamed_1
Genes (26): POT1, IRF8, NFKBIE, ASXL1, EGR2, TNFAIP3, BRAF, SF3B1, FBXW7, ATM, BIRC3, BCOR, NOTCH2, SETD2, H1-2, SPEN, IGLL5, ZNF292, ZMYM3, NOTCH1, RIPK1, IKZF3, TP53, CHD2, TRAF3, NRAS
